Paper: PMC8083275
Source: Rummagene, which extracts columns of genes from supplementary tables. Genes are given as human symbols even where the study used another organism, and not in the table's order.

Column: supplementary_table_4_bbab110.xlsx-Sheet1-Gene_name
Genes (149): AOC1, ADRA2C, CHRNA4, ITGA4, HTR1A, HDAC4, CCND1, KAT2B, IGF1R, MAOB, ITGB7, PPP5C, TYR, DLG4, CXCR4, HTR7, HTR2C, TACR2, HDAC1, TACR3, OPRK1, F2R, FYN, HTR2B, CALCRL, ITGA3, F2, ADORA3, ADRA1D, ABL1, ADRA2B, GAPDH, HDAC2, AKT1, MMP10, ALOX15, GRB2, ITGAV, PDYN, CHEK1, ADRA1B, MMP3, NCOR2, DRD5, CYP2C19, ALOX5, CCNA2, BDKRB1, AR, C5AR1, MMP2, HDAC3, C3AR1, DRD4, EGFR, CDK4, FPR1, HRH4, HLA-DRB1, HRH3, MMP8, FDFT1, CTSC, CDK2, SLC18A2, DRD1, AOC3, PTPN1, HLA-A, ITGB5, DPP4, MMP1, ADRB2, TTR, ADRA2A, BCL2, DDC, ALOX12, AVPR1B, ADCY5, TACR1, CYP19A1, HTR2A, ADRB3, CYP3A4, CTSD, CHRNA3, CTSE, HDAC6, PTGS1, OPRD1, DRD3, KDM1A, MAPK1, HDAC8, ITGB6, STAT3, ITGA2B, CYP2D6, FNTB, MMP12, SLC6A3, EPHX2, PRLR, REN, HTR3A, RCOR1, LTB4R, OPRL1, FNTA, SRC, PLG, BCL2L1, CHRNB4, SNCA, MME, LCK, HTR1D, MMP13, HMGCR, DDOST, MAPT, COMT, XIAP, ADRB1, ESR2, ACE, CBX4, CHRNA7, ITGB1, EDNRA, ADRA1A, HTR1B, ITGA5, ITGB3, SLC6A4, NPY4R, AVPR2, CYP2C9, HDAC10, DRD2, STAT6, AVPR1A, TH, ESR1, OPRM1, CCKBR, MTNR1A, MTNR1B

Column: supplementary_table_2_bbab110.xlsx-Sheet1-Acupuncture; supplementary_table_1_bbab110.xlsx-Sheet1-Target
Genes (204): CA2, ACHE, ITGA5, ALOX15, HTR2A, ADCY5, HDAC4, HTR2C, REN, CYP2D6, HRH4, TAAR1, CTSE, CHRNA3, BDKRB1, PRLR, CDK4, TACR3, CTRC, ITGB5, AVPR1A, DPP4, GRB2, ITGB1, ENPEP, HLA-DRB3, DLG4, MAPK1, CHRNA1, HTR3A, ADRA2C, TACR2, ANPEP, C3AR1, GABRB2, HTR6, ITGA2B, TACR1, CA5B, CHRNA4, CHRND, FNTB, ADRA2B, HTR1D, SLC6A3, NCOR2, UTS2R, CHRNB4, APEX1, KYAT3, EPHX2, MME, C5AR1, PGC, OPRD1, KDM1A, DRD4, DRD3, HDAC8, FPR1, F2, HMGCR, CCNA2, SLC18A2, HDAC3, EBP, STAT6, GABRB3, MMP2, DRD2, SHBG, CASP1, TTR, PTGS1, YARS1, ADRB2, BACE2, TH, STAT3, BCL2, CA5A, PPP1CA, CCND1, CHIA, AVPR1B, SORT1, CHRNG, RRM1, MTNR1A, GAPDH, MIF, IGF1R, ITGA4, HLA-DRB1, ADORA3, CALCRL, DDC, ESRRG, GABRR1, CTSC, OPRM1, DRD1, GABRA1, HTR2B, MAPT, CYP3A4, NQO2, ECE1, ACE, OXTR, HDAC11, HTR1B, CXCR4, XIAP, ADRA1B, COMT, RNASEH1, ADRA2A, SRC, AOC3, RCOR1, ITGB7, HDAC1, AKT1, DDOST, CHEK1, HTR1A, HTR5A, EGFR, HTR7, NMUR2, NPY4R, BACE1, PGGT1B, CDK2, CYP2C19, ESR1, AOC1, MMP10, HDAC10, ALOX12, LTB4R, CHRNB1, ADRB3, MMP13, CBX7, ABL1, ADRA1A, CTSD, CHRNA7, AADAT, KDM4E, BCHE, ITGA3, KAT2B, MTNR1B, MMP1, SNCA, BCL2L1, HLA-A, HDAC2, OPRL1, ADRB1, ITGB3, PTPN1, CBX4, SLC6A4, SIGMAR1, NTSR1, AVPR2, F2R, ESR2, FDFT1, PPP5C, EDNRA, GABRG2, CCKBR, CA3, MMP8, NTSR2, ALOX5, MMP12, PLG, MAOB, MMP3, PDYN, TYR, ITGAV, HDAC6, DRD5, SLC6A2, ITGB6, CYP2C9, AR, LCK, KLK1, CYP19A1, HRH3, FYN, FNTA, DPP7, NR1H4, OPRK1, ADRA1D

Column: supplementary_table_2_bbab110.xlsx-Sheet1-targets_of_acupuncture_against_COVID-19
Genes (180): CYP3A4, CYP2C19, CHIA, KDM1A, ADORA3, FPR1, SHBG, MME, DPP4, CDK4, ITGA3, ESR2, MMP13, CALCRL, ADRA1B, DDC, ADRA2A, DLG4, KLK1, CTSD, AOC1, AR, TYR, ADRA1A, FDFT1, ENPEP, GABRR1, HDAC3, CCND1, LCK, HTR1B, NCOR2, HDAC2, ALOX15, STAT6, ADCY5, LTB4R, SLC6A2, ECE1, ADRB3, TTR, HTR1A, DRD3, SNCA, CHEK1, MAPT, ITGB7, PPP1CA, HLA-A, CYP2C9, RNASEH1, CXCR4, HLA-DRB1, HDAC8, FNTA, APEX1, NPY4R, CA3, ITGB1, CHRNA7, EDNRA, SORT1, ADRB2, PTPN1, CASP1, RRM1, HTR2B, STAT3, EGFR, BCL2, ITGA4, CBX4, DRD4, CYP2D6, ESRRG, ALOX12, F2, HTR2A, MMP10, RCOR1, BACE2, HDAC6, KAT2B, ITGB5, PDYN, CTSC, ITGAV, BDKRB1, ITGA2B, MAOB, EBP, OPRK1, CHRNA3, ABL1, AVPR1B, TH, MMP12, BACE1, HMGCR, EPHX2, CA2, BCL2L1, HTR7, OPRD1, SLC18A2, AOC3, MMP1, MMP3, MIF, COMT, HTR1D, DRD5, CTRC, OPRL1, HDAC4, TACR2, CTSE, CCKBR, XIAP, CA5A, ESR1, NR1H4, ADRA1D, CHRNA4, CDK2, DRD1, ADRA2C, AVPR2, HDAC1, DRD2, IGF1R, HLA-DRB3, CCNA2, REN, GAPDH, HRH3, NQO2, TACR3, CYP19A1, AVPR1A, ADRA2B, ITGA5, ADRB1, DDOST, C5AR1, PGC, MTNR1B, ACHE, GRB2, CA5B, HTR3A, MMP2, MMP8, PRLR, F2R, HDAC10, MAPK1, SLC6A3, PTGS1, C3AR1, HRH4, CHRNB4, SRC, OPRM1, HTR2C, ITGB3, ALOX5, ANPEP, MTNR1A, FYN, TACR1, SIGMAR1, PLG, PPP5C, FNTB, ITGB6, SLC6A4, BCHE, ACE, AKT1

Column: bbab110.nxml--Target_name
Genes (10): OPRD1, CXCR4, FPR1, OPRM1, C3AR1, BDKRB1, HTR1A, ADCY5, PDYN, DRD2

Column: bbab110.nxml--Target_name_1
Genes (10): HTR1B, HRH3, DRD4, ADORA3, DRD3, MTNR1B, OPRL1, C5AR1, ADRA2A, OPRK1
